Paper: PMC11795344
Gene lists read by software from the paper's tables and supplementary files (Rummagene). Names were converted to human gene symbols, whatever the organism studied; row order is not kept.

Column: TPG2-18-e20544-s003.xlsx-Supp_Table_S14-Unnamed_5
Genes (10): C12orf57, C2, C3, C4A, C5, C6, C7, C9, PLAC8, SUPT20H
